Paper: PMC4058362
Gene lists read by software from the paper's tables and supplementary files (Rummagene). Names were converted to human gene symbols, whatever the organism studied; row order is not kept.

Column: v1.xml-Table_1-SYMBOL
Genes (20): EIF2D COL3A1 H1-2 PTN SRSF3 ITPR1 LBH MED4 MARCHF5 SIRT1 SYNM IGFBP3 SACM1L IFT57 FDPS COL15A1 BTG2 MXI1 MEMO1 CDC37L1
